Paper: PMC11392521
Source: Rummagene, which extracts columns of genes from supplementary tables. Genes are given as human symbols even where the study used another organism, and not in the table's order.

Column: v1.xml-Table_4-NOT_Pediatric_Actionable
Genes (5): PTCH2, CDKN1B, FLNA, LZTR1, DDX41

Column: v1.xml-Table_4-Unnamed_3
Genes (5): CHEK2, PALB2, AXIN2, TGFBR1, RAD51C

Column: v1.xml-Table_4-Unnamed_5
Genes (13): NTHL1, BUB1B, ERCC3, FANCE, SLX4, RECQL4, SLC26A4, NBN, FANCM, SBDS, ERCC2, MUTYH, FANCA
